Paper: PMC13799536
Source: Rummagene, which extracts columns of genes from supplementary tables. Genes are given as human symbols even where the study used another organism, and not in the table's order.

Column: v1.xml-Table_1-Unnamed_0
Genes (10): AQP1, AQP10, AQP2, AQP3, AQP4, AQP5, AQP6, AQP7, AQP8, AQP9
